Paper: PMC9825269
Source: Rummagene, which extracts columns of genes from supplementary tables. Genes are given as human symbols even where the study used another organism, and not in the table's order.

Column: deac250_supplementary_table_si.xlsx-SI_all_proteins-Unnamed_2
Caption: in high- and low-abundance analyses. The complete list of detected proteins is shown in **Supplementary Table SI**  Click here for additional data file
Genes (429): PGLYRP2 SERPINA1 NKAP PRDX2 SART1 AGXT2 MSANTD4 IQCJ-SCHIP1 APOD NLRP14 LBP PLXNA2 GSN CCDC18 LUM TCHP C1QA ANKRD31 TBC1D25 CLTC MASP1 SSX5 APOC2 COLEC11 ITIH1 PPP3R2 BNC2 SERPINF1 APOA4 KRT15 KRT3 FAM227A DOCK8 LILRA3 GSTT1 TBC1D32 COLEC10 SERPINA6 ACTBL2 SERPINA7 ZNF419 UBE2L3 MST1 C4B_2 ANKRD12 FCN2 ERN1 ECM1 MASP2 PON3 NPRL3 FETUB ENPP2 CRP DCDC1 LYZ AGT F10 GCC2 PROZ VASN SERPINA4 ITGAM GNAT1 F9 IGF1 ICOSLG HBG2 LAMC1 RASL12 POTEI HPX CFHR5 KRT16 PIBF1 CLU TNRC6A IGFBP3 FCN3 C8A HOXB9 SUZ12 ABHD12B SLC25A25 SHBG TF SNRNP70 GC POLR1D ELF4 PROS1 ZNF711 ZNF431 SPARC SRPX COX4I1 MYH9 DRC12 MBL2 ZC3H6 ZNF827 ITIH2 C8G RIGI EFCAB5 FBXL6 TRIM15 DOCK5 KRT2 VWA8 APOL3 CLEC3B IL1RAP KLKB1 RAD50 HDC CCDC88A KIF21B COMP LDHB HSPA5 RFC5 TRIM32 C1QC DENND2C PLXNA4 PON1 KRT1 SRSF1 UBE2R2 CPN1 QSOX1 C8B C1R APOM HP ARHGEF11 LCP1 GPX3 C5 SMC1A CFB THBS4 PF4 KRT9 CFI HPCA AFF4 GP1BA SH2B2 ACTN1 F12 IGFBP2 MAN1A1 CST3 CFH MYT1 CEP135 IGFALS SART3 CGN STXBP5L CFD PROC S100A14 APOA1 C6orf89 CCL27 RAB3GAP2 ITIH3 LYVE1 TSPAN14 HYI ICAM2 AJUBA KAT14 CD207 HPCAL4 CRTAC1 F2 PLG ABHD14B YWHAH ARLN S100A8 CFHR1 INPPL1 ACSBG1 SMPD4 A2M NUP93 KRT14 RPP38 LDHC FGG EPC1 F11 IGF2 ATRN ARMCX3 CDH5 APOL1 NUCB2 PIGA PRRC2B TMEM225B EFEMP1 SCGB3A2 HBE1 C1RL ACSS1 LOC102723996 C4BPB ZFX WWC1 ALDOA BCHE CCDC185 BST1 HRG GNAT3 NFKB2 B2M KRT20 DEFA3 THBS2 PLXNB2 ANPEP SERPINC1 C1QB HBD FGA HTRA4 BTD TXNDC9 APCS POLR2J CD14 SOD3 LRRC46 UBE2L5 SPCS3 C4A CCDC180 C4B IGLL1 ATAD2B HGFAC MRPS34 PHF6 PI16 CDC42EP4 METTL4 SELL PZP CFAP97D2 CFHR2 ASAP1 CT47B1 ASAP3 ODAD3 ANXA1 PLXNA3 VTN SERPINA5 ST13 KRT27 CPN2 CA1 CKM ZC3H11B UTP25 C6 SELENOP RBP4 FANCB C1S CCDC25 SRGN RAP1GAP LGALS3BP CCDC88C FBLN1 SPP2 INTS6L HPR ROBO1 CHMP4A HBG1 PARG THBS1 HAUS3 MYH10 CFP CP TNKS C9 ORM2 C3 CD5L USP49 CCDC43 KCNA5 FAP SCHIP1 C4BPA PRG4 APOA2 AMBP KRT77 MIDEAS CUL4B C9orf153 MYL6B INPP5D DUOX1 GOLGA5 FGB LOC102723407 STK3 GPLD1 F7 CNDP1 ASB10 GLYATL1 SERPINA10 LAMA4 ORM1 ACTB FAM47A CFAP52 MYH11 TTR GULP1 C7 UGT2B10 POLR2J3 PFN1 PPBP ANG RASD2 IL7 ANKMY1 KRT10 MYH14 F13A1 CRISP3 ZFYVE1 HBB MRS2 RIMBP3 HABP2 JCHAIN COG6 TTC21A A1BG TANC2 PKD1L3 PTGDS APOH APOE MAP2 ASAP2 LTF MAP3K5 APOC3 LRG1 GML KRT18 AFM TRIM42 IGLL5 FYN GP5 PIK3CA RRAGA KNG1 DOCK1 POTEF ITIH4 ADIPOQ NXNL1 C2 MYO3A SERPINF2 HSPA13 XPO6 PROCR CPB2 ULK4 VSNL1 UBE4B AZGP1 PCOLCE ZFY PLXNA1 PF4V1 LOC102723971 APBA1 CLPB SLF1 AK9 CD44 BRSK1 ACTG1 TGFBI SULT4A1 TRIM36 POTEE F13B FARP1 HPCAL1 CFHR3 DBH SERPIND1 CCDC157 VNN1 SERPING1 SERPINA3 APOC4 CSNK2B CLTCL1 KLHL20 FCGR3B DOCK2 NUMA1 POLR2J2 AHSG POLE3

Column: deac250_supplementary_table_siii.xlsx-SIII_High-Unnamed_2
Caption: Full lists of normalized abundance data are included in **Supplementary Tables SIII**  Click here for additional data file
Genes (125): ANXA1 AZGP1 TANC2 PLXNA4 PLXNA3 TTR KLKB1 SERPINA1 HBE1 SULT4A1 ROBO1 PLXNA1 ULK4 TSPAN14 CCDC185 LOC102723971 FANCB CCDC88A PON1 HPR PZP SNRNP70 POLE3 SSX5 CEP135 ZC3H11B AJUBA PARG ITIH4 KRT9 IQCJ-SCHIP1 FYN C4BPB CCL27 GNAT1 ZFY C3 A2M KRT18 SERPINA6 KNG1 HDC LGALS3BP CCDC180 HOXB9 ACSBG1 CLU FGA CD5L CLPB MYO3A MAP2 ASAP2 WWC1 MYH11 APOA2 VWA8 APOM TGFBI IGLL1 GC EFCAB5 HP ERN1 APOD HBG1 APOA1 RIMBP3 CUL4B ASAP1 CCDC88C HBA2 SERPING1 GLYATL1 SH2B2 KRT16 AHSG SMC1A KRT1 TBC1D25 ASB10 TF TBC1D32 IGLL5 PHF6 C4BPA JCHAIN HBB ORM2 PLXNB2 ABHD12B RAP1GAP NXNL1 KRT77 APOC3 SRPX ZNF827 HBD APOA4 APOL1 CGN ORM1 GSTT1 TMEM225B FGB CCDC18 APOE STXBP5L PLXNA2 UGT2B10 RAD50 APOH GOLGA5 ATAD2B PRRC2B MYH9 C4A KRT2 COX4I1 KRT10 ANKRD12 FGG ANKMY1 AMBP ZNF711

Column: deac250_supplementary_table_siv.xlsx-SIV_Low-Unnamed_2
Caption: abundance data of high- and low-abundance fractions are included in Supplementary Tables SIII and **SIV**  Click here for additional data file
Genes (268): USP49 C8B C3 FARP1 FCN3 TXNDC9 PROZ FCN2 NUMA1 ANKRD31 GC NUP93 SERPING1 SERPINA10 DOCK2 LTF VNN1 PZP C1R CSNK2B IL7 MBL2 METTL4 DOCK8 THBS1 APOC3 FGG AZGP1 ITIH4 CLU PI16 CFD INPPL1 HABP2 PLG IGFBP2 MYL6B C4A CRISP3 AFF4 ECM1 CFHR1 CLTCL1 MIDEAS F9 C4BPB PRDX2 LGALS3BP MYH14 SELL RFC5 SERPINA4 C1QB ITIH1 UBE2L5 THBS2 C1S F7 ITGAM MAN1A1 TTR FETUB APOL3 AMBP FAP C4B_2 PROCR B2M F12 TTC21A HGFAC CA1 SERPINF1 FGB APOM ALDOA ARHGEF11 LAMC1 GPX3 PIBF1 ANPEP PIGA FCGR3B CFP ADIPOQ ANG CRP ODAD3 C1QC APOC2 DUOX1 SERPINA7 FBLN1 CFHR5 TCHP GPLD1 DRC12 BCHE CPN2 CFHR2 HPX DOCK1 SELENOP AHSG CST3 ENPP2 CD44 VASN XPO6 MRS2 LDHC FGA PPP3R2 ATRN POTEE PROC HSPA5 BNC2 GSN STK3 CPN1 A1BG IGFALS C9 CKM RBP4 SPARC MYH10 PF4V1 F10 C2 SHBG CLEC3B LRG1 TF C4BPA F2 SERPINC1 F13A1 SERPIND1 COLEC11 UTP25 IGF2 CRTAC1 RIGI CD14 ACTB BTD ACTBL2 CNDP1 C6 GP1BA HYI HRG MYH9 POTEI COLEC10 LYVE1 PON1 CFB DBH C1QA ICOSLG MAP3K5 AGT QSOX1 C5 UBE4B KRT1 F11 ICAM2 TRIM42 DEFA1 APCS LDHB CCDC25 GULP1 PIK3CA KRT20 PROS1 KRT10 CPB2 C8G KAT14 RAB3GAP2 KNG1 MASP1 SART3 NLRP14 BST1 ACTN1 SART1 CFH EFEMP1 CD207 SERPINA3 CFHR3 IGF1 PF4 ITIH3 MASP2 F13B APOE APOC4 SERPINA6 KLKB1 DCDC1 SERPINF2 THBS4 LYZ A2M SLF1 APOH PPBP LILRA3 SPP2 APOA2 SUZ12 AK9 LBP CDH5 PTGDS IGFBP3 VTN DOCK5 MST1 EPC1 GP5 INPP5D FAM47A KRT9 LCP1 TGFBI IL1RAP SOD3 DENND2C SRGN S100A8 KIF21B GCC2 PGLYRP2 PRG4 COMP POTEF PCOLCE CHMP4A TRIM36 APOA4 TRIM15 MRPS34 PFN1 LUM CFI LAMA4 SLC25A25 C7 ZC3H6 MYH11 CD5L AFM C1RL GML SERPINA5 CP COG6 ITIH2 C8A FBXL6

Column: deac250_supplementary_table_sii.xlsx-S2_Pathways-Supplementary_Table_SII_Pathway_analysis
Caption: to the five pathways most changed during EE + DNG treatment are shown in **Supplementary Table SII**  Click here for additional data file
Genes (45): CFI F7 SERPINA1 C1QB C8A C1QC VTN C8G HPX ITIH3 IL1RAP MAP3K5 AGT C7 ORM2 FETUB ORM1 APOA4 GC C6 CP C4BPA MASP1 CFD HP SERPINA3 HRG F12 C4BPB C1R KNG1 C8B APOH C9 C1QA SERPINF2 CRP PROS1 SERPINC1 APOE ITIH4 MBL2 SERPING1 C1S LYZ
